Paper: PMC12022166
Source: Rummagene, which extracts columns of genes from supplementary tables. Genes are given as human symbols even where the study used another organism, and not in the table's order.

Column: 41467_2025_58550_MOESM1_ESM.pdf-0-CD28
Genes (12): TNFRSF9, ICOS, CD8A, CD19, PDCD1, NCAM1, CXCR5, CD22, TNFRSF18, BTLA, KLRB1, CCR6

Column: 41467_2025_58550_MOESM1_ESM.pdf-5-Unnamed_0
Genes (30): CARD16, FCER1G, GBP1, FOLR3, ANXA3, CST7, HERC5, GBP5, BASP1, IFI6, ADM, ISG15, IFITM1, IFI44, IFIT1, IFI16, H2BC21, IFIT3, FCGR1A, IFIT5, IFITM3, ALPL, EIF2AK2, CLEC12A, IFI44L, IFITM2, EPSTI1, IFIT2, DSC2, APOL6

Column: 41467_2025_58550_MOESM1_ESM.pdf-5-DEGs
Genes (28): LILRA5, NAIP, XAF1, SH3GLB1, TRIM22, MARCKS, MX1, TNFSF13B, RSAD2, LMNB1, PARP9, SAMD9L, OAS1, NBN, S100A12, SERPING1, OAS3, PROK2, PLSCR1, S100A9, S100A8, MT2A, OAS2, USP10, RNF213, TNFAIP6, LY6E, OASL

Column: 41467_2025_58550_MOESM1_ESM.pdf-5-Interferon_Gamma
Genes (27): FCGR1A, IFI44L, OAS1, IFITM2, TNFAIP6, PLSCR1, TRIM22, IFIT1, EIF2AK2, XAF1, ISG15, SERPING1, SAMD9L, MX1, RSAD2, IFITM3, MT2A, EPSTI1, LY6E, OASL, IFIT3, OAS3, GBP5, IFIT2, GBP1, OAS2, APOL6

Column: 41467_2025_58550_MOESM1_ESM.pdf-8-Target
Genes (20): PDCD1, CD14, IL7R, FUT4, SELL, KLRB1, CD27, CD22, CD4, NCAM1, ICOS, BTLA, CD69, CD19, CD8A, CD274, CD28, TNFRSF4, TNFRSF9, CCR3
